Paper: PMC10932083
Gene lists read by software from the paper's tables and supplementary files (Rummagene). Names were converted to human gene symbols, whatever the organism studied; row order is not kept.

Column: ijms-25-02539.nxml-Table_5-A_GENE
Genes (5): BOP1, MYC, VCPIP1, GAPDH, MYBL1
